Paper: PMC12857429
Source: Rummagene, which extracts columns of genes from supplementary tables. Genes are given as human symbols even where the study used another organism, and not in the table's order.

Column: izaf293.nxml-Table_1-Unnamed_0
Genes (16): MUC22, MUC13, MUC8, MUC20, MUC19, MUC15, MUC7, MUC12, MUC6, MUC21, MUC5B, MUC4, MCAM, MUC5AC, MUC16, MUC17
